Paper: PMC12837048
Gene lists read by software from the paper's tables and supplementary files (Rummagene). Names were converted to human gene symbols, whatever the organism studied; row order is not kept.

Column: 12964_2025_Article_2596.nxml-Table_1-Cancer_Hallmark
Genes (6): PLD3, PLD2, PLD5, PLD4, PLD1, PLD6
